Paper: PMC13657220
Gene lists read by software from the paper's tables and supplementary files (Rummagene). Names were converted to human gene symbols, whatever the organism studied; row order is not kept.

Column: mmc1.pdf-1-Gene
Genes (14): CD59 C2 CFH CD46 C1QA CFB CFP C5AR1 C1QB CD55 C1QC C5 C3 CFD
